Paper: PMC9784464
Gene lists read by software from the paper's tables and supplementary files (Rummagene). Names were converted to human gene symbols, whatever the organism studied; row order is not kept.

Column: fimmu-13-1012824.nxml--Protein
Caption: with varying degrees of importance in each disease ( Tables 4 , 5 ). **Table 6**  Proteins distinguishing LD and WNVFN1AZGP1ITIH3KNG1IsoformLMWRBP4C1RGPLD1CPN1VTNSERPINA1APOEAPODC4BIGHG1PLGAMBPTTRSERPINA6HPIGKC
Genes (17): AMBP, APOD, APOE, AZGP1, C1R, C4B, CPN1, FN1, GPLD1, HP, ITIH3, PLG, RBP4, SERPINA1, SERPINA6, TTR, VTN
